Paper: PMC11557580
Gene lists read by software from the paper's tables and supplementary files (Rummagene). Names were converted to human gene symbols, whatever the organism studied; row order is not kept.

Column: 41419_2024_7221_MOESM7_ESM.pdf-1-Protein_name
Genes (36): ARAP3 CCDC107 CDCP1 CEP97 FST FTL H1-2 H1-4 HOXD12 HTRA4 LIMA1 LRRC20 MAGEA1 MAP3K7 MELTF MYH16 NQO1 NRG1 OSBPL10 OTUD4 PAGE1 PCF11 RPL22L1 SBSN SERPINB7 SERPINE2 SLC7A11 SVIL TAF1C TP53BP2 TSN TTYH2 VAT1L VCY1B WRN ZNF114

Column: 41419_2024_7221_MOESM7_ESM.pdf-2-gene
Genes (43): ANKRD2 ATP1A3 C1orf116 CACNG7 CCDC198 CCR3 CLDN9 CLEC2L COLEC10 COLEC12 CSDC2 DCC ESR1 FMOD GABRG2 HCN4 KCNK13 LRRC26 MYEOV NFASC PCDH11X PDE1C PNMA6E QPRT REC114 REN RIOX1 RPL3L SERPINB7 SPIB SPTBN4 TBC1D10C TBX20 TMEM130 TRPM2 UNC13A WRN ZNF253 ZNF559-ZNF177 ZNF570 ZNF582 ZNF790 ZNF93

Column: 41419_2024_7221_MOESM7_ESM.pdf-3-PRND
Genes (49): ADAMTS12 ANGPT2 ARHGEF16 BCAM BGN CDH18 CITED1 CKMT1A CNTNAP2 DOCK3 EXTL1 FBXO44 GALNT12 GARIN1B KCND3 KCNN2 KIF26A LMCD1 MEGF11 MRGPRX4 MYCT1 NGFR NPR1 PDGFB PEX11G PHACTR3 PLAC8 PLEKHA7 PLEKHB1 PPP1R1B PRDM1 PYCARD SERPINB2 SLC38A3 ST6GALNAC5 SULF2 SULT1B1 SYNPO2L TCF7L1 TCN1 TNFAIP6 TSPEAR TUBB4A UNC5A VCX3A VGF ZNF114 ZNF470 ZNF699

Column: 41419_2024_7221_MOESM7_ESM.pdf-4-CCDC92B
Genes (51): ADAM11 ASB9 B3GAT1 CDH4 CGN CMC4 CNN1 DCT DLL4 EPHB1 FAM43B FGFR4 FIBCD1 FRAS1 GCK GIPC3 GRIK2 GRIK4 HOATZ HSD11B2 ITGB8 KISS1 MEGF10 MIA MYO1D NEFL NFE2 NME5 OTOGL PAX6 PEX5L PIANP PLCH1 PLD4 PRSS3 PTGES3L PTPRR RAB3A RSPO4 RTL5 SAA1 SEMA3D SEMA3G SHC4 SLCO2A1 SMCP STKLD1 STXBP2 TMEM132B TNFRSF11B ZNF569

Column: 41419_2024_7221_MOESM7_ESM.pdf-5-PRKCG
Genes (52): ANO2 ATCAY ATP6V0D2 BIK COX7A1 CRLF1 CST7 DUSP10 FBXL16 FEZ1 FLRT3 FNDC5 FST GALNT18 GLB1L3 GMFG HAPLN3 INHBA KIF26B LCE1F LMTK3 MAGEA1 MFAP5 MMP15 MYH16 NEDD9 OTX1 P2RX2 PGAP4 PPARGC1A PRR16 RGMA RTL3 SCG2 SCN5A SEMA5A SH2D1B SH2D4B SIGLEC14 SKAP1 SPRR2D SYCP2 TESPA1 THBS1 TMEM59L TRPC7 UBQLNL ZNF501 ZNF559 ZNF738 ZNF813 ZNF883

Column: 41419_2024_7221_MOESM7_ESM.pdf-6-CYP4F3
Genes (55): ADGRL3 ATOH8 BMF C8G CCND2 CHRNA7 EFR3B GDF7 GJD3 H2BC8 HOXC11 IL1A KANK3 KCNJ11 LRRC17 MMP2 MN1 MPP2 MSI1 MYCL NAP1L3 NHLRC4 NTNG2 NXN PAGE1 PBX1 PLD5 PMEPA1 PRSS55 RAB39B RBFOX3 RCOR2 ROR1 RYR2 S1PR1 SAA2 SAMD13 SAMD3 SBSN SERINC2 SERPINE2 SFN SLC11A1 SLC27A3 SMCO3 SYTL5 TEX19 TMEM45A TNFSF12 TNS4 TUB VWCE ZFP82 ZNF680 ZNF71

Column: 41419_2024_7221_MOESM7_ESM.pdf-7-LYPD1
Genes (53): ABCA13 ABTB3 ADAMTS15 ADAMTS7 AMOT APBA1 ARID3B ATP2A3 BCO2 BEX1 CDA CLIP4 COL1A1 CORO1A CREG2 EDA ELAVL2 FGFBP3 FUCA1 GLT8D2 KCNK2 KLHDC8B LINGO1 LRRC4B MAOA MARCHF3 MAST1 MITF MOB3B NOX4 NRXN3 PRG4 RIPOR3 SEMA3A SERPINF1 SGCG SNRPN STRA6 TMEFF1 TMEM121B TMSB15B TRIM54 UTS2R VAMP8 VAT1L WNT10B WNT7B ZNF10 ZNF528 ZNF585A ZNF641 ZNF792 ZNF853

Column: 41419_2024_7221_MOESM7_ESM.pdf-8-PDP1
Genes (54): AOAH BRSK2 CDCP1 CNTN3 COL16A1 COL8A1 COLGALT2 CYP1A1 DAAM1 DAAM2 DACT1 DIPK1B DOC2A DRD2 FBXL22 FREM1 GABRB1 GASK1B GSTT2 GULP1 IRF5 KRT7 LRATD1 LRRC20 MAPK8IP2 MID1 MISP3 MMP9 MTUS1 MYOM3 NECTIN4 NKAIN1 NKD1 OTULINL PADI3 PCSK5 POTEH POU3F1 PPL PTCH1 PTPRN2 RASSF2 RBPMS SDS SLC18A2 SMC1B STXBP6 TGFB2 TGFBI TMEM98 UCN2 ZNF138 ZNF410 ZNF493

Column: 41419_2024_7221_MOESM7_ESM.pdf-9-SLIT2
Genes (49): ADGRF4 AK5 ALDH1L1 AMIGO1 AOC2 B3GALT5 BMERB1 BMP2 C1QL4 CLU CRYL1 DACH1 ECSCR EIF5A2 EPB41L4B FAM13C FRMD5 GALNT15 GPRC5B GREB1 HBG2 HHAT HSD17B2 HYAL1 ITGB1BP2 KATNAL1 KCNH1 KDM4D LIMA1 LRRIQ3 NR4A1 PARD6G PDZD7 PDZRN3 PKP2 PLXNA1 PPM1E PPM1H PRAG1 RCBTB2 RTN4RL1 S100A4 SLFN11 ST3GAL5 STEAP2 SYNE3 TSPAN18 VAV3 XXYLT1

Column: 41419_2024_7221_MOESM7_ESM.pdf-10-SPSB3
Genes (46): ABCC3 ADTRP APOL1 APOL3 ARAP2 ARHGAP30 BAHCC1 CFAP58 CFH CFHR3 CPQ CSF1R DAPK1 DHX58 EHHADH FAHD2B GABRE GAS6 IL12A KIT LMLN MAP1A MPZL3 N4BP2L1 NAALADL2 NFIB NR3C2 P2RY1 PAPPA2 PNRC1 POU2F2 POU6F1 RHBDL2 SAMD5 SAMTOR SERPINB1 SLC12A8 SLC7A11 SPTLC3 VEGFA ZDHHC23 ZNF185 ZNF391 ZNF620 ZNF701 ZSCAN5C

Column: 41419_2024_7221_MOESM7_ESM.pdf-11-C3orf70
Genes (51): ADGRG2 APLF ARMCX4 ATRNL1 BEND6 C1GALT1C1L CAB39L CCDC68 CCN3 CCNG2 CGB8 CPLX1 DGKG DMBT1 ESR2 FAM167A FAM229B FAM241B FPR2 GNAL GPR160 INPP5D IQSEC1 KRCC1 L1CAM MAT1A MCF2L2 MELTF NEURL1B NPFFR2 NPIPB9 NUPR1 PCDH18 PCDHA6 PLEKHG4 PTGES RAB32 RETREG1 RNF133 RNF224 RP1L1 RTN1 SENP8 SH2D4A SH3GL3 SLC16A10 SLC22A23 SYTL3 TMEM47 TNFSF15 WDR31

Column: 41419_2024_7221_MOESM7_ESM.pdf-12-OASL
Genes (49): ACOT11 ACSS1 ADAM12 APCDD1L C1R C1S CAMK1D CCDC191 CXCL3 DDAH2 DNAH11 EGF EGLN3 FES FUT9 GBP2 GJB2 HEY2 HFE HSPB1 HSPB8 ICA1 INHBB KCNRG LAMC3 LARGE1 PANX2 PECAM1 PHEX PRXL2A PTGIR RBPMS2 RNF150 RPS17 RPS6KA2 SACK1A SEPTIN3 SHISA2 SLC44A3 SMIM14 SYBU TAGLN TAGLN3 TFCP2L1 TIRAP TUBA4B ULK2 ZFP90 ZNF77

Column: 41419_2024_7221_MOESM7_ESM.pdf-13-CMPK2
Genes (51): ABI3BP ANXA10 ARHGAP6 CADM4 CASP1 CCDC110 CCDC190 CEACAM19 CECR2 CNIH2 CXCL8 DLG3 DNAJC12 FAM184A FBXW10B FLT1 FZD9 GABRR2 HECW1 IGFL3 IL6 KCNF1 KRT79 MACROH2A2 MAGED1 MCF2L MGAT4A MPZL2 NFKBIL1 NIPAL2 NMU OLFML3 PCDHGB1 PDLIM3 PLEKHH2 PRDM6 PRRG4 PRUNE2 SGMS2 SIRPB1 SLC1A1 SLC37A1 SMOC1 SPA17 STOX1 TMEM71 TRAF1 VANGL2 VGLL3 WDFY4 ZSCAN31

Column: 41419_2024_7221_MOESM7_ESM.pdf-14-DCDC2C
Genes (59): ADCYAP1R1 AKR1C3 APOBEC3G ARHGAP28 BCL2A1 BDKRB1 CA9 CDK5R2 CHRDL1 CILP CLDN2 COL22A1 CXXC4 CYP4F2 DAW1 DCHS1 DKK1 EBF3 ENTPD3 FAM167B FOXP2 ICAM1 IGFBP2 IGSF9 ILDR2 JAKMIP2 JUP KCNAB2 KCNH4 NIPAL4 NTSR1 OTOF PCDH12 PDE3A PDE7B PGBD5 PLCL1 PLPPR2 PPFIBP2 PSTPIP2 RBM47 RUNDC3B SDC2 SLAIN1 SLC44A5 SLC46A1 SLC4A4 SLC9A9 SMARCA1 SPNS3 SQOR ST6GAL1 SYNM THEMIS2 TLR3 TMEM217 TMPRSS15 ZNF141 ZNF555

Column: 41419_2024_7221_MOESM7_ESM.pdf-15-ASTN1
Genes (59): ACTL8 ADGRB3 ADGRE1 AFP AJAP1 ANGPTL2 ARSI ATF7IP2 BDKRB2 BIRC3 CACNG4 CCL2 CCL20 CHRNA9 CNDP1 COCH CSMD2 CSPG4 CYB561 DDX43 DEPDC7 DLX3 DUOXA1 FBLN1 GJA3 GMPR GPM6A GSPT2 GUCY1A1 HOXA7 IFT27 ITGA11 LONRF2 LRRK2 LZTS1 NDN NDNF NPY1R NUP210 PATJ PDZD4 PFKFB2 PIEZO2 PRICKLE3 PRSS12 RBM24 REEP2 ROR2 S1PR3 SEMA6D SESN3 SOX21 TINAGL1 TMEM200B TP73 TPO TSPAN15 XK ZNF285

Column: 41419_2024_7221_MOESM7_ESM.pdf-16-PTPRZ1
Genes (22): ACTN2 ADAMTS2 AMPH CDH11 GAGE1 GPC4 HOXD13 ICAM5 IGFBP3 MANEAL NCALD NEBL NME4 NRROS P3H2 PDPN PHF21B PTPRN PXDN SALL4 SH3BP1 XYLT1
